Paper: PMC11868761
Gene lists read by software from the paper's tables and supplementary files (Rummagene). Names were converted to human gene symbols, whatever the organism studied; row order is not kept.

Column: fphar-16-1525251.nxml-TABLE_1-Unnamed_0
Genes (7): CDK12, EGFR, ERBB2, FLT4, MET, RAD51C, TP53
